Gene lists read by software from the paper's tables and supplementary files (Rummagene). Names were converted to human gene symbols, whatever the organism studied; row order is not kept.

Genes (39): AGTRAP, ATP5MG, BLCAP, CFAP107, CIROZ, CLCN6, DIPK2A, ENDOG, FBXO2, GNG7, KCNJ13, KIAA2013, LATS1, MASP2, MFN2, MIIP, MTHFR, MTMR14, MTOR, MTRR, NBEAL1, NUP188, PLOD1, PREPL, PRPF3, RC3H2, RELT, SLC39A1, SMN1, TARDBP, TM7SF2, TMEM167A, TNFRSF1B, TNFRSF8, TREH, TSG101, VGLL3, ZNF175, ZSCAN31
Column: 41392_2023_1465_MOESM2_ESM.xlsx-Table_S11-Unnamed_1
Caption: < 1.0 × 10−7, particularly in the central nervous and cardiovascular systems (Supplementary Table **16**)  Supplementary Table 16

Genes (19): APOA5, APOC1, BUD13, CLCN6, CRELD2, CWF19L2, KIAA2013, LPA, MFN2, MROH2A, MTHFR, NECTIN2, PLCB1, PLOD1, TMEM43, TOMM40, UGT1A4, UNC13D, ZPR1
Column: 41392_2023_1465_MOESM1_ESM.docx-17-GENE
Caption: observational registry study of patients with AIS or transient ischemic attack (TIA) enrolled at 20**1**  Supplementary Information

Genes (7): ADPRHL1, C1orf167, C8orf74, CLCN6, UGT1A1, UGT1A6, UGT1A8
Column: 41392_2023_1465_MOESM1_ESM.docx-18-SYMBOL
Caption: observational registry study of patients with AIS or transient ischemic attack (TIA) enrolled at 20**1**  Supplementary Information

Genes (33): ABCC4, CDK10, CHCHD4, CHEK2, CIROZ, CRELD2, DRAXIN, ERCC3, FOXC1, IGF2R, IRF4, NAP1L1, NEIL2, NMT2, PDPN, PM20D1, RP1L1, SETDB2, SFI1, SFRP4, SLC22A1, SNORC, SPATA33, SULT1E1, TMEM116, TMEM41B, TMEM43, TTC39B, TUB, UGT1A6, ZNF284, ZNF493, ZNF85
Column: 41392_2023_Article_1465.nxml--Gene_symbol
Caption: the likely causal variant ERCC3 (PIP = 0.669) was associated with cluster 14, and CHEK**2**  Causal posterior probabilities for genes in 90% credible sets for clustersPDPNZNF493ZNF85SFI1RP11-524C21.2RP11-48O20.4CHCHD4TMEM43SULT1E1FOXC1SPATA33CDK10DRAXINC1orf127RP11-430B1.2PM20D1IRF4ABCC4ERCC3MTRNR2L9SETDB2RP11-297J22.1SFRP4NAP1L1IGF2RSLC22A1AC110771.1TMEM116RP3-462E2.5ALG1L11PRP11-1101K5.1AP000797.4ZNF284TAF9BP1NMT2CHEK2CRELD2LPAL2RP1L1NEIL2C2orf82UGT1A6TTC39BTUBTMEM41BRPS10P7

Paper: PMC10227023
